Source: Rummagene, which extracts columns of genes from supplementary tables. Genes are given as human symbols even where the study used another organism, and not in the table's order.

Genes (19): APCDD1 B4GALT1 BMP2 CCND1 DLX2 EPHA2 FABP4 FGFR2 FN1 FZD8 IL1RAP IRAK2 NDP PCGF2 POSTN RDH10 SMAD3 SOX4 TGFBR1
Column: TORJ-11-62.nxml--Unnamed_1
Caption: **3**  Differential expression confirmed by real-time RT-PCRHELLSNDPCCND1IL7ENPP1FABP4THBDPLATFGFR2SMAD3IGFBP5

Genes (11): CCND1 ENPP1 FABP4 FGFR2 HELLS IGFBP5 IL7 NDP PLAT SMAD3 THBD
Column: TORJ-11-62.nxml--Unnamed_0
Caption: **3**  Differential expression confirmed by real-time RT-PCRHELLSNDPCCND1IL7ENPP1FABP4THBDPLATFGFR2SMAD3IGFBP5

Paper: PMC5470061
